Paper: PMC5973533
Source: Rummagene, which extracts columns of genes from supplementary tables. Genes are given as human symbols even where the study used another organism, and not in the table's order.

Column: v1.xml-Table_2-RefGene_Name
Genes (17): TSHR, SELENOK, AQP9, UCP2, NCOA4, SPSB1, PPARA, EIF2AK2, FABP3, TMEM184C, MAP1LC3B2, ERICH1, MFSD2A, HOMEZ, TUBB, CRBN, ST6GALNAC6

Column: v1.xml-Table_3-RefGene_Name; v1.xml-Table_5-RefGene_Name
Genes (12): FSTL5, LPCAT1, ZDHHC13, NEU4, BSND, PDE6C, CD44, SOBP, VIT, DTHD1, SORCS2, ARHGAP31
